Paper: PMC10214295 (part 2 of 2)
Gene lists read by software from the paper's tables and supplementary files (Rummagene). Names were converted to human gene symbols, whatever the organism studied; row order is not kept.

Column: mmc4.xlsx-A_-_Human_Islets_ZBTB16_targets-Gene_Name
Caption: human islets (Figure 7A and STAR Methods). The analysis detected 1093 predicted gene targets (**Table S4**)  Table S4. ZBTB16 predicted gene targets in Human Islets and Beta Cells, related to Figure 7
Genes (706): CFAP70, WWOX, FBN1, NPTN, GGNBP2, ZNF790, SH3GL1, NRTN, EDRF1, EGR1, STRIP1, KBTBD7, PCMTD1, BCLAF1, SIL1, ZNF302, DNAJA3, NDUFA7, RPL7A, PRR14, ZNF346, GLRX5, MAU2, ZYG11A, NCAPG2, MMS22L, ABHD8, PPM1G, ACO2, DENR, PRKAG3, SAXO1, SLX4IP, MTMR12, LSM8, TUBGCP5, PHF5A, TMEM11, RBM27, FRYL, NCAPG, SRSF10, TMEM209, PIPOX, PIH1D1, SAP18, SF3A3, CHIC2, TVP23B, PPOX, TRIM66, UPF3A, PLEKHG2, IFT80, EBPL, LRFN3, RPL12, MACO1, ERGIC2, F2, CD2AP, C19orf81, METTL17, ANKRD49, ZNF345, SEC63, CLEC18C, LRCH4, MFSD8, CLPTM1, NBL1, CCNC, RPS28, PRKACA, ZSWIM6, CLPX, TMEM18, NUDT2, ATP5MC1, CUL5, HERC1, DENND1C, SUGT1, NUMB, INTS9, HOMER2, COX7B, SMC4, TUBB4A, NPM1, ATF7, DRC4, CAMK2D, CNOT1, WASHC4, COASY, VMP1, PBLD, DDX19A, PTPN4, FSIP1, DNTTIP2, CCNT1, MBTPS1, ZDHHC5, BUB1B, SP1, DIS3, MRPS14, MED22, MAD1L1, CIP2A, VDAC3, THAP1, ESCO2, PTTG1, RNASEH1, INTS13, SYNE4, NOP16, IKZF5, AGL, HIGD2A, CNR2, KIAA0319L, POLDIP3, RPS15, AKAP11, PDPR, ALKBH6, ZNF568, DHX37, RCC1, HERPUD2, FBXO24, GRWD1, FADD, NOP14, PRH1, RPL24, GOLPH3L, CAB39L, RPL23A, ZW10, SLC25A42, ARMH4, DCAF16, ADAT1, COPB2, ZNF512B, HNRNPUL1, MDH2, PSMB2, DBNDD1, GPIHBP1, ZNF566, MAP10, RNPC3, CHUK, PAXBP1, PRUNE2, POLR2E, CCNP, USP21, RHCE, AGA, MKRN1, SLC25A4, HNRNPK, GPATCH3, DGUOK, F11R, MRTFB, USP54, ATPSCKMT, HASPIN, ACVR2A, ERH, MATR3, EIF4A2, NANP, PRR22, DZIP3, ENPP7, UFC1, DNM2, HNRNPL, UBR3, NFYC, SMG7, CBX5, PSMD5, SPESP1, SPATA33, RPS3A, IFT27, ERLIN2, DNAJB4, HOMER1, MTFR1L, METTL16, RBM4B, RFX1, APLP1, XPC, FHL3, GTF2F1, LAMP1, TMEM88, CDIN1, CHCHD6, SMARCAL1, LRSAM1, ERCC6L2, ANAPC4, SLC12A2, HARBI1, PDS5A, ZNF582, ETF1, POP7, GOLM2, HMBOX1, WNT10A, YOD1, CIC, ZNF77, RAPGEF6, FAM76A, ASPH, ECHS1, UBALD2, DDA1, ERI1, REV3L, EIF5, BAZ1B, TP53, DDX20, TOPORS, CCT5, RBM15, PRDX1, H2AZ2, CYB5D1, LIN37, DOLPP1, ZNF850, RPL26, SIPA1L1, MRE11, WDR77, RPL17, BANF1, ZSWIM4, HDGFL2, FUT3, DHFR2, CCHCR1, SDF2L1, ABI1, ANKRD17, PGP, ARHGAP1, GLCE, ACER1, ACTL6A, CDC5L, PNRC2, ZMYM3, VMAC, PEX14, METTL5, CBX8, ZFP41, SRCAP, TMPO, RPS6, HNRNPA1, MYEF2, KIAA1191, NCDN, CNP, ALDH1L2, ARID4A, TMEM245, BZW1, SEC22C, IREB2, SSMEM1, RAB33B, RC3H2, RACK1, CEP350, LYRM7, FOXO3B, ZFP91, ZWILCH, KLK1, RPS2, EVI5L, MRPS18C, POU3F1, CDC20, PXMP2, ZNF682, BMF, INPP5B, MOB1A, SHPRH, YIPF3, FUT6, MCL1, CNPY2, OSBP, ALDH8A1, TMEM183A, KBTBD6, ETFA, THAP2, CCT8, C1orf74, FBXW10, TSTD1, CUL3, ALKBH7, KIF5A, BANP, KDSR, ADNP, EIF2AK3, TTC14, SUV39H1, RPL27A, RRBP1, RPS15A, ZNF408, MED1, MAP2K2, MOB1B, AHSA1, BCAS3, TARDBP, NKTR, AP2A1, RBM39, FBLN1, U2AF1L4, MAPK14, SOWAHC, PSPN, NIF3L1, MTHFD1, NRBF2, ZSWIM3, STAP2, FBH1, ZNF696, PPP1R3B, SPAG8, SLC25A11, UIMC1, RAMAC, ASH2L, DBR1, TAS1R1, KIRREL2, MYSM1, MICU2, SCGB2B2, CAND1, COQ9, ATP5F1B, FGFR1OP2, ZBED11, SBNO1, RRAGA, TMEM160, ATP5PB, SNRPC, RPS11, CYB561D1, LTV1, SMC1A, TFRC, GID8, MPC2, REPS1, GORASP2, USP53, KATNB1, LPXN, ATP5F1C, TIMM17A, HSPH1, TOP1MT, NAA35, CCDC25, CHURC1, STXBP4, HSPA9, FEV, ZNF691, SMDT1, ATF4, PFDN2, CDIP1, GRB2, EIF4A3, OFD1, HSBP1, FUBP1, KHSRP, LSM3, SPAG16, FAM135A, CHAF1A, B4GALT3, TMEM79, STIP1, DUS3L, IGFBP4, DCTN2, PIN1, WDR44, SMG5, PTRH2, WDR6, CDC26, MPV17L2, KLHDC9, HCST, ZNF219, CBX4, TROAP, VRTN, NDUFA11, NPHS1, THADA, RICTOR, HNRNPH3, PHF12, DIDO1, MDH1B, MGME1, ZNF136, HMOX2, UBE2C, RAB34, ACOT8, GOLGA8B, REEP2, PMF1-BGLAP, SNX5, RFC3, EMD, ACP4, SF1, ARF3, AKAP8L, CLPP, RPS19, CTXN2, UHRF2, LIN7C, SLC26A8, CDK5R2, CIAPIN1, GMPPA, SLU7, DCAF6, ANKHD1-EIF4EBP3, RPL17-C18orf32, PPCDC, HELQ, AGBL3, NOL11, NSUN3, SMIM10L1, SETDB2, RNF151, CCNJ, UTP11, GGA1, SLC25A25, SLC25A21, NDUFAF8, PUF60, RAB1B, JOSD2, USF1, RPS7, SRP19, TZMP1, ZKSCAN2, HSPA12A, NAIF1, ETV5, TEPSIN, CORO7, PMF1, C16orf96, TMEM8B, CNOT3, ISL2, C5orf24, ADI1, RPP38, PWWP2A, CRYBA2, GPR108, NOL9, PIBF1, CDC25B, LRRC28, ATG13, WDR73, TDRKH, AP4E1, HMGCS1, USP47, SEC62, SLC39A9, NKAP, PRPF4, MICOS10-NBL1, C6orf120, DNAJC27, NCOA4, TTC9B, WRAP53, UPF3B, CHD6, SLC25A41, TADA3, HUWE1, AP3M2, PXMP4, SP2, EGR3, MPND, EIF2AK2, EIF1AD, ATAD3A, PMEL, ALDH16A1, GGA3, ZNF614, ARRDC4, ANKHD1, HSPA4, TCERG1, NANS, NIT1, MAP3K14, CAPS, MRPL12, ZCCHC14, TCF19, RPL10A, SNRPG, ACADSB, TTC32, GPBP1, UNG, MXRA7, H1-0, ANKRD16, SPDL1, CBX2, SLC25A23, NECTIN4, GRK4, RAB5B, ARPC4, POLE, LACC1, KIN, DARS1, RBM26, MRPL57, HNRNPC, MAP3K10, TGOLN2, MKKS, FUT5, CHMP1A, PRR11, GSK3B, PPP1R12A, KPNA2, TRAPPC2, MRPS7, STK38L, GLI4, TANGO2, SYT3, BMAL1, SPTLC2, PSENEN, ZNF317, DCHS2, AHCTF1, SVIP, SMNDC1, CSDE1, COX11, PPP4R3B, ANP32A, EFNB2, RCBTB1, MAP3K7, ZNF555, GIPC2, CENPB, NKRF, KAZALD1, AKT2, ICMT, GGH, TYROBP, ARVCF, RNF167, MINPP1, RIBC1, RHPN1, GPR32, TTC23, ASXL1, SMARCA5, YY1, CCDC122, SDHAF1, P4HB, WNT6, SPEGNB, PNN, SIPA1L2, KANSL1, TOM1L2, VIPAS39, SPAG7, ANKRD13C, PLOD2, ZNF414, EGR4, DRG1, PRTG, QRICH1, AKAP1, PIGN, ANKFY1, CDK12, RPS9, SKA2, TAS2R14, SKA3, RXRB, FASTKD2, BTBD10, ABHD18, ERICH6, DRC3, CEP78, NFATC3, MAF1, ZBTB2, FBXL5, TRIP10, MYO19, MTRF1L, STYXL1, NUDC, SLC15A4, MAML2, WDR27, PPIL3, INKA2, TNRC6A, PIGW, RELCH, HINT1, AURKAIP1, ARHGAP30, HBP1, ZNF829, SHANK1, ENO4, EXO5, SLC35B4, ZMYM5, CHURC1-FNTB, SLC39A7, MAK16, BABAM1, ARPC4-TTLL3, ATF2, HINT2, SLC12A1, DFFA, NUDT16L1, TAOK1, PSMD2, RMI1, DEDD, TSPYL1

Column: mmc4.xlsx-A_-_Human_Islets_ZBTB16_targets-Ensembl_Gene_ID
Genes (711): P4HB, ACVR2A, DENR, RPP38, AP2A1, SPEGNB, UNG, SH3GL1, ETF1, RELCH, CEP350, DZIP3, FHL3, TZMP1, HERC1, ALDH8A1, SLC39A7, HCST, KIAA1191, CNOT1, NCDN, PRPF4, ARRDC4, TRAPPC2, PRR14, TOPORS, RPS15A, SNX5, DBNDD1, CDK5R2, LRRC28, FBH1, NPHS1, RPS6, HIGD2A, TUBB4A, CDIN1, RNF167, ZNF566, DUS3L, IFT27, LACC1, NFYC, RBM26, ACOT8, RACK1, RPL24, LYRM7, ZMYM5, ZNF790, FUT6, CBX5, TAS1R1, UIMC1, ZNF568, CRYBA2, HNRNPL, KIAA0319L, HMOX2, SDF2L1, GOLM2, HOMER1, NUDC, ASH2L, TCERG1, TSPYL1, MICU2, WDR73, MRE11, REEP2, SLC25A42, POP7, MAU2, GGH, HUWE1, TTC32, PTPN4, SAXO1, HNRNPH3, ALDH16A1, USP53, MKRN1, FBXO24, MTRF1L, KIN, FUT3, CCNJ, MTMR12, ANAPC4, ZFP41, TTC23, TTC9B, ZNF317, KIF5A, DARS1, AGA, SAP18, MYEF2, H1-0, PRKACA, SMNDC1, BMAL1, RRAGA, ECHS1, RC3H2, ANKFY1, AGBL3, STK38L, GGA1, POLR2E, NDUFAF8, SPDL1, TROAP, RBM39, CNPY2, BMF, CIP2A, MAP3K10, ALDH1L2, SPAG7, ARPC4-TTLL3, ZMYM3, ARID4A, NUDT2, MRPS7, UBE2C, METTL17, VRTN, C19orf81, SLC12A1, TMEM8B, HOMER2, SKA2, DNTTIP2, GRK4, PXMP4, GORASP2, EBPL, QRICH1, ENPP7, ZNF136, WNT10A, PRUNE2, C1orf74, AKAP11, PCMTD1, KPNA2, MACO1, KIRREL2, CCNC, SUGT1, TCF19, ERI1, KAZALD1, NRBF2, ZFP91, RCC1, TARDBP, HSBP1, MTFR1L, GPBP1, TMEM209, ZZZ3, AKAP1, CLPP, RPS9, TRIP10, B4GALT3, NRTN, ZWILCH, ETFA, ZNF77, PHF5A, HSPA12A, FOXO3B, MRPS18C, CNOT3, DENND1C, BANP, MAP3K14, NSUN3, SLC25A41, PSMD2, MAD1L1, TDRKH, HNRNPA1, ZNF691, REV3L, NPTN, RPS11, TMPO, FBXW10, PPP4R3B, MPC2, CDC25B, CCHCR1, SOWAHC, KLK1, TRIM66, PGP, MOB1B, UBALD2, RAB34, TEPSIN, SLX4IP, ARMH4, CNR2, SLC35B4, ARPC4, DOLPP1, FSIP1, SEPTIN7, DGUOK, MARCHF7, RPS28, ZNF219, PSENEN, COX7B, ATAD3A, HBP1, PRKAG3, PPM1G, ALKBH6, ATP5F1C, BTBD10, MYO19, NPM1, SF1, CCNP, RIBC1, HASPIN, NAA35, PIN1, ERICH6, HSPH1, NOP16, ARHGAP30, NUDT16L1, NKTR, NCOA4, ABHD18, ALKBH7, RNPC3, ISL2, FGFR1OP2, INTS9, KANSL1, H2AZ2, UPF3B, CDC20, MTHFD1, USP54, TIMM17A, CLEC18C, PSMD5, HINT1, SEC63, YY1, FADD, GLRX5, ANKHD1-EIF4EBP3, PRH1, SMG7, DIS3, SIL1, RFX1, ERH, RAB5B, RAB33B, KATNB1, SLC15A4, PMF1-BGLAP, DIDO1, ANP32A, NDUFA11, KDSR, BUB1B, MPND, SYNE4, DHX37, CHCHD6, THADA, CDC26, RBM27, NKRF, TGOLN2, PPP1R12A, SEC62, IFT80, FUBP1, SKA3, DNAJC27, EIF4A3, CCT8, STAP2, MAP2K2, KHSRP, SLC25A11, ZSWIM3, SUGP1, RPS15, TFRC, DRC4, ZNF850, RPL26, PPOX, TMEM245, ZSWIM6, MDH1B, ACTL6A, MRPL12, RPL17, CCNT1, PTTG1, ADI1, YIPF3, SHANK1, DNM2, SPAG8, SBNO1, SRP19, CAB39L, STYXL1, ADAT1, MFSD8, TMEM11, MGME1, OFD1, ERLIN2, GRB2, SMDT1, SMIM10L1, NIT1, ESCO2, SIPA1L2, TTC14, CUL5, CCT5, FAM135A, NUMB, GOLGA8B, ZNF346, SVIP, CIAPIN1, ANKRD13C, ARF3, SP2, RFC3, JOSD2, AHSA1, HINT2, NECTIN4, SLC12A2, EGR3, POLDIP3, SETDB2, TAOK1, ZCCHC14, ICMT, SLC25A21, LTV1, CBX4, GGNBP2, RMI1, ANKRD16, COQ9, UHRF2, DCTN2, SCGB2B2, GOLPH3L, CCDC122, AP3M2, ZNF414, CYB5D1, CLPTM1, RAMAC, DNAJA3, RNASEH1, FBN1, TP53, DCAF16, CYB561D1, SF3A3, RPS7, ZNF408, STXBP4, GPIHBP1, MAPK14, COPB2, PRR11, INKA2, GSK3B, CHMP1A, PRDX1, UTP11, CTXN2, NFKBID, WDR77, GMPPA, CHAF1A, ATP5PB, HNRNPC, NKAP, USP21, ATP5F1B, INTS13, AKAP8L, RPS19, SHPRH, SSMEM1, MBTPS1, ZNF682, ARVCF, F11R, DNAJB4, MAML2, PUF60, RPL7A, SPTLC2, RRBP1, HSPA4, CHURC1, ANKRD17, PLEKHG2, HNRNPUL1, TYROBP, NANP, CHUK, POU3F1, PFDN2, OSBP, SEC22C, RPL27A, VDAC3, MRPS14, HELQ, ERCC6L2, MPV17L2, ASXL1, STRIP1, YOD1, TMEM18, USP47, RBM4B, CDIP1, CAND1, DCAF6, LOC127814297, RAPGEF6, SMG5, BABAM1, CDC5L, LSM3, SLC25A4, CLPX, SNRPC, TUBGCP5, GID8, AHCTF1, ZNF302, ATF2, LRFN3, PIPOX, SLC25A25, RICTOR, ERGIC2, NOL11, EVI5L, FRYL, CD2AP, ZKSCAN2, ATP5MC1, HSPA9, ABI1, EMD, PNN, WDR44, RCBTB1, PBLD, PPCDC, CENPB, SMC1A, MKKS, BCLAF1, EGR1, PPP1R3B, PIGN, LPXN, NFATC3, PRTG, GPR108, SYT3, RHPN1, ZNF345, MAK16, PHF12, DHFR2, MMS22L, TNRC6A, LRSAM1, HDGFL2, EIF5, PEX14, TMEM160, ATG13, WDR27, IKZF5, EXO5, ABHD8, DDX20, PDPR, GTF2F1, EIF2AK2, FUT5, GIPC2, DCHS2, SMC4, IREB2, SLC26A8, ATF4, IGFBP4, POLE, FASTKD2, EFNB2, DFFA, TMEM183A, TMEM88, COX11, ASPH, CSDE1, SPAG16, ZBED11, NCAPG2, MCL1, MXRA7, DEDD, HMBOX1, GGA3, GPATCH3, PSMB2, FBLN1, ZNF555, VMAC, EGR4, NOL9, U2AF1L4, MRPL57, ZNF512B, BANF1, CDK12, RPL23A, CFAP70, CEP78, UFC1, ATF7, EIF1AD, C16orf96, C5orf24, DDX19A, KBTBD7, MDH2, ZBTB2, RXRB, AKT2, BAZ1B, ACADSB, TADA3, PIGW, NAIF1, FAM76A, THAP2, CBX8, RPS3A, DBR1, FEV, ACER1, RBM15, F2, MINPP1, AP4E1, PMF1, CORO7, CUL3, MAP10, SRSF10, EIF2AK3, PWWP2A, ZSWIM4, TOM1L2, THAP1, SEPTIN10, VMP1, CHIC2, TMEM79, MED1, ACO2, ZW10, NCAPG, SNRPG, VIPAS39, XPC, PPIL3, PXMP2, METTL16, PRR22, RHCE, SLC39A9, CHURC1-FNTB, ACP4, NOP14, PDS5A, WWOX, CNP, HNRNPK, DDA1, COASY, STIP1, ARHGAP1, SMARCA5, DRC3, ZDHHC5, CBX2, REPS1, LSM8, SMIM47, PAXBP1, UBR3, ENO4, SPESP1, SP1, ZNF614, SRCAP, MOB1A, NIF3L1, BZW1, INPP5B, C6orf120, GLI4, PIH1D1, SPATA33, ADNP, BCAS3, RPL17-C18orf32, ANKHD1, PLOD2, GPR32, ZYG11A, SUV39H1, LIN7C, ZNF582, SMARCAL1, MATR3, HARBI1, EIF4A2, PNRC2, WDR6, WASHC4, TANGO2, RPL10A, NANS, DRG1, ZNF829, PIBF1, TSTD1, CCDC25, GRWD1, MAF1, MRTFB, PSPN, MYSM1, TOP1MT, LRCH4, SLU7, GLCE, AURKAIP1, ETV5, SLC25A23, MAP3K7, MED22, ZNF696, SDHAF1, SIPA1L1, ATPSCKMT, RPL12, KBTBD6, TVP23B, UPF3A, HMGCS1, RAB1B, PTRH2, CAPS, WNT6, LIN37, METTL5, USF1, AGL, CIC, RNF151, NDUFA7, LAMP1, CAMK2D, ANKRD49, FBXL5, KLHDC9, PMEL, WRAP53, APLP1, RPS2, HERPUD2, CHD6, EDRF1

Column: mmc4.xlsx-B_-_Beta_Cell_ZBTB16_targets-Gene_Name
Genes (678): CTXN2, FBXL5, RFX1, CLPTM1, NANS, TMEM160, WRAP53, RNF167, KLK1, WNT10A, RAB1B, ZNF829, MAP3K10, MAPK14, SYT3, OSBP, USP21, VMP1, RPS19, SHANK1, CIAPIN1, HSPH1, CDC25B, GGH, RPL26, RBM15, SLC25A4, AGA, UPF3B, STXBP4, ZNF582, KHSRP, PLOD2, ATP5MC1, CHURC1, CLEC18C, PSENEN, SMDT1, DNM2, PTPN4, GPBP1, PHF12, ATAD3A, ZBTB2, YIPF3, TDRKH, IGFBP4, RAB5B, WDR44, CLPP, DCAF6, BMAL1, RBM4B, SF3A3, IREB2, ZSWIM6, SMNDC1, RPS2, PRR22, METTL16, SMC4, VMAC, SH3GL1, REV3L, TFRC, CUL5, CHD6, ADNP, U2AF1L4, LACC1, RFC3, OFD1, ARVCF, P4HB, SYNE4, SNRPC, PPP1R3B, ZNF302, PRTG, RELCH, ACADSB, PRR14, TMPO, SP2, ZMYM3, TAS2R14, DUS3L, SIPA1L1, ARMH4, NCOA4, CNPY2, SKA2, TOP1MT, TADA3, NUDT16L1, ISL2, TZMP1, PWWP2A, FHL3, CCT5, SPAG16, SIPA1L2, RPS9, EDRF1, NOL9, UHRF2, DRC3, ZMYM5, MBTPS1, ZNF346, UPF3A, ATPSCKMT, ARID4A, DIS3, MATR3, GLRX5, SLC25A23, RPS7, IFT80, RBM26, TROAP, TAS1R1, GGA1, SMARCA5, RBM27, SLX4IP, NOP16, KBTBD6, DDA1, POP7, RRBP1, FBN1, ERH, INPP5B, AKAP11, ENPP7, CHUK, SEC22C, PSMD5, PMF1, CHIC2, RAB33B, CENPB, NPTN, KLHDC9, STIP1, BZW1, LTV1, QRICH1, F11R, RACK1, ZNF790, FAM76A, MRPS7, CEP350, TMEM11, AHCTF1, TTC9B, PDPR, TOPORS, RPP38, ZNF408, HERPUD2, DHFR2, ANKFY1, MTFR1L, HNRNPUL1, RPL7A, ANP32A, CAB39L, ICMT, MYSM1, TMEM183A, ANKRD17, LSM3, ANKRD49, KPNA2, NFYC, HSPA4, SRP19, ZNF850, SPAG7, TSTD1, PPM1G, SAXO1, RPS28, SLC39A7, PTTG1, HINT2, IKZF5, DNAJC27, ENO4, NRTN, TRIM66, MOB1B, HNRNPK, MAF1, USP47, FOXO3B, NAIF1, RPS6, TARDBP, HNRNPL, DZIP3, MTRF1L, AGBL3, ERICH6, ZSWIM3, RXRB, PEX14, DOLPP1, ZNF568, POLR2E, TMEM8B, RBM39, ALDH8A1, MPND, SNX5, HNRNPH3, MGME1, NCAPG, ZNF566, CCNC, PSMD2, CDC20, PXMP2, NBL1, COX11, EGR4, XPC, WWOX, DBR1, ZCCHC14, NOP14, PBLD, CD2AP, TMEM18, PMEL, UIMC1, NFATC3, FGFR1OP2, SCGB2B2, UTP11, ZDHHC5, INTS9, TTC14, MDH2, STK38L, MED22, FUT3, MKKS, AKT2, USF1, LPXN, CNP, PRKACA, ZNF77, SIL1, GOLPH3L, NKRF, C1orf74, CLPX, DEDD, GPATCH3, ARRDC4, SLC39A9, ARF3, ZNF614, DNAJB4, BANF1, ERLIN2, ANKRD13C, ZKSCAN2, ARPC4, DGUOK, REEP2, RHPN1, NCDN, FBXW10, PPP1R12A, RPL10A, SLC35B4, HOMER2, PPCDC, ANAPC4, ERGIC2, SPESP1, NSUN3, NOL11, MPV17L2, SPTLC2, RPL17, MACO1, RPL27A, ALKBH6, AP3M2, YOD1, EIF4A2, ACP4, CCT8, PDS5A, KBTBD7, SMARCAL1, HIGD2A, RICTOR, ABI1, MAU2, BCAS3, TMEM88, ZWILCH, PIGW, SRSF10, PRUNE2, SDHAF1, ACVR2A, ATF7, CCDC25, SLC12A2, TOM1L2, AHSA1, NANP, RPL24, SRCAP, SP1, MFSD8, HBP1, YY1, TSPYL1, PNN, INTS13, PAXBP1, CNR2, EFNB2, PLEKHG2, CDK5R2, NDUFA11, ETV5, SOWAHC, ECHS1, TRIP10, CIP2A, TYROBP, HINT1, ETF1, SMC1A, EIF4A3, ATF2, WDR77, GORASP2, DENR, HERC1, RCC1, FASTKD2, ABHD8, NCAPG2, HMOX2, ALDH1L2, ZNF682, HSBP1, RAPGEF6, CCHCR1, SETDB2, ZW10, KIRREL2, SUV39H1, MAK16, GIPC2, DDX19A, CDC5L, MAP3K14, SPAG8, NUMB, FBXO24, TTC32, SPDL1, ZNF691, GID8, HNRNPC, PIN1, ANKHD1, EIF2AK2, HUWE1, FBH1, UFC1, FRYL, PPOX, RIBC1, ZNF696, LSM8, LRRC28, POU3F1, PUF60, PRH1, ASXL1, THAP1, RAMAC, ANKHD1-EIF4EBP3, INKA2, ATG13, DCAF16, TP53, BABAM1, PIH1D1, FUT6, IFT27, SBNO1, GMPPA, WDR6, CHMP1A, ZNF555, JOSD2, NIT1, MKRN1, SKA3, METTL17, CUL3, C19orf81, PHF5A, RPS15A, MED1, MAML2, ZNF317, SLC25A42, HARBI1, NDUFAF8, COX7B, PIGN, ERI1, AKAP8L, CBX2, RHCE, GLCE, CYB561D1, MAP10, TCERG1, LIN37, NAA35, CORO7, LAMP1, SDF2L1, AKAP1, CAPS, FAM135A, SUGT1, ATP5F1B, AGL, GRB2, CEP78, TMEM245, MYEF2, MICU2, DDX20, AP4E1, NECTIN4, CNOT3, DBNDD1, MMS22L, TCF19, CCNJ, SF1, MINPP1, GGA3, MYO19, RC3H2, REPS1, STRIP1, ZSWIM4, CRYBA2, C6orf120, KATNB1, CHAF1A, DFFA, EGR1, CNOT1, LIN7C, FSIP1, HOMER1, RPS3A, RNASEH1, GOLGA8B, FBLN1, MAP2K2, SLC25A41, ALKBH7, CDK12, PRPF4, MCL1, ACO2, PRDX1, C5orf24, EVI5L, TRAPPC2, SEC63, HSPA9, ATP5F1C, TNRC6A, RAB34, ACER1, NDUFA7, CBX8, AP2A1, NRBF2, EIF5, MTHFD1, ZNF219, AURKAIP1, METTL5, MAD1L1, HNRNPA1, MDH1B, GRK4, POLDIP3, SLU7, BCLAF1, DCTN2, PIPOX, CFAP70, SLC25A11, ATF4, UBALD2, FEV, NPM1, CDIP1, MTMR12, PXMP4, RCBTB1, EGR3, CSDE1, SMG7, PFDN2, ZNF512B, TGOLN2, PNRC2, FUBP1, TAOK1, TMEM209, KIN, ADAT1, RPL12, MXRA7, USP53, BMF, CAMK2D, NUDC, PCMTD1, FADD, SMG5, CBX4, RNPC3, SPATA33, PRR11, ARHGAP30, TIMM17A, SAP18, CHCHD6, SLC26A8, PPP4R3B, COASY, WDR27, B4GALT3, EMD, ZNF345, SLC15A4, ASH2L, CIC, GRWD1, SEC62, LRSAM1, DRG1, HMBOX1, MAP3K7, ZFP41, STAP2, PSPN, VIPAS39, TTC23, NKAP, RPS11, ASPH, SLC25A21, RPS15, MRPS18C, KIAA1191, MRE11, KANSL1, CCNT1, SVIP, MPC2, PGP, VDAC3, PTRH2, PPIL3, UBE2C, DNTTIP2, BANP, USP54, GGNBP2, ZNF136, ARHGAP1, THAP2, MRPS14, ZFP91, C16orf96, CYB5D1, CCDC122, APLP1, BTBD10, ANKRD16, ACOT8, TEPSIN, ETFA, PIBF1, TUBGCP5, EIF1AD, ZNF414, POLE, TANGO2, ABHD18, UNG, MRTFB, HCST, BAZ1B, MRPL57, RPL23A, DHX37, SHPRH, KDSR, EIF2AK3, MRPL12, DRC4, WDR73, STYXL1, GTF2F1, ATP5PB, KIF5A, ZBED11, GLI4, NUDT2, RMI1, UBR3, ACTL6A, SLC25A25, LRFN3, ALDH16A1, COQ9, EXO5, WNT6, EBPL, CBX5, GSK3B, TVP23B, CDC26, DENND1C, THADA, KIAA0319L, HSPA12A, PSMB2, MOB1A, TMEM79, DNAJA3, LRCH4, ERCC6L2, NIF3L1, SNRPG, GPR108, WASHC4, LYRM7, DIDO1, NPHS1, HELQ, COPB2, SLC12A1, ADI1, RRAGA, NKTR, HMGCS1, CAND1, ESCO2

Column: mmc4.xlsx-B_-_Beta_Cell_ZBTB16_targets-Ensembl_Gene_ID
Genes (676): CDC25B, PRKACA, ERCC6L2, AHCTF1, THAP1, BMF, HARBI1, EIF4A2, SIPA1L2, IKZF5, CNOT1, FAM76A, RPL12, SRP19, CHMP1A, RICTOR, RMI1, TOPORS, RPL23A, MKKS, LRSAM1, TAOK1, CEP78, WWOX, EDRF1, MOB1A, ARMH4, TSTD1, WDR27, FBH1, MAD1L1, ABHD8, ZNF302, RBM15, RPL7A, PLOD2, ADI1, SDF2L1, STXBP4, PRUNE2, MKRN1, EIF5, MRPS7, HNRNPL, BMAL1, MGME1, RHCE, SBNO1, COQ9, RPS28, UBR3, EGR1, REPS1, CCT8, PDS5A, KIF5A, C19orf81, WNT10A, DRC3, PLEKHG2, SEC22C, TCERG1, DGUOK, TTC14, SLC35B4, ADNP, RPL10A, RXRB, ATF2, TYROBP, WDR77, DNAJB4, AGBL3, EXO5, TMEM160, ARF3, INKA2, LRFN3, COX11, NDUFA11, KATNB1, VMP1, LTV1, SNRPC, MICU2, ACO2, RAB1B, MCL1, TGOLN2, ANKHD1-EIF4EBP3, MTHFD1, AGL, ENO4, ASH2L, VIPAS39, CEP350, SRCAP, ANKHD1, ZNF691, THAP2, ZSWIM4, CAPS, HERC1, TNRC6A, CLPX, PPP4R3B, PTTG1, ETF1, FSIP1, PMEL, EIF1AD, MAPK14, CCDC122, DNAJC27, BCAS3, ZCCHC14, SLU7, ANKRD16, CYB5D1, NAIF1, PDPR, B4GALT3, HMBOX1, METTL16, UNG, FHL3, SP2, SLC25A21, ADAT1, KIN, RPS7, GOLPH3L, PPM1G, HINT2, DDX19A, INPP5B, KDSR, CHUK, ARID4A, SYT3, ZNF850, CHURC1, PIGN, TEPSIN, ETV5, KIAA0319L, LRRC28, SPAG7, ZWILCH, NOP16, YY1, GPR108, SIL1, WASHC4, FAM135A, TMEM88, ALKBH6, THADA, FBN1, PPP1R12A, CUL3, ESCO2, PNRC2, C1orf74, FBXO24, TSPYL1, TTC32, CCNT1, COASY, CNR2, SKA3, UHRF2, BCLAF1, OSBP, SVIP, PSENEN, MED22, MFSD8, CLEC18C, NIF3L1, ZBTB2, MBTPS1, CDIP1, ASXL1, UTP11, ERICH6, MAF1, OFD1, ACVR2A, PSMB2, HBP1, ISL2, NUDT2, PSMD5, INTS13, HSPA9, DHFR2, CHIC2, DBNDD1, ANKFY1, GORASP2, MAK16, TVP23B, CIAPIN1, PIBF1, GPBP1, AP4E1, ZNF219, DENND1C, TANGO2, NCOA4, RBM39, SAXO1, TMEM209, STYXL1, STAP2, SMDT1, RAB33B, STK38L, GRB2, ACADSB, NPTN, LIN7C, FGFR1OP2, HOMER2, CIC, CHCHD6, ZNF582, PHF12, DDX20, MTMR12, PPOX, SLC12A1, TFRC, DCTN2, DBR1, SLC25A11, SPDL1, RPS19, UBALD2, NPM1, KIRREL2, TMEM11, HIGD2A, HSPA4, TAS1R1, GLI4, SPAG16, TRIP10, ANAPC4, TOM1L2, HNRNPH3, SUGT1, SNX5, SF3A3, GRWD1, DRG1, SDHAF1, RNASEH1, PWWP2A, DIS3, DUS3L, GLRX5, MTFR1L, AURKAIP1, AGA, PRTG, MRE11, SMNDC1, CDK12, RBM26, AHSA1, RBM27, ZNF136, SUV39H1, FASTKD2, SPESP1, TRAPPC2, ACP4, RPS11, FEV, AKAP11, TADA3, SH3GL1, HNRNPK, MDH1B, UFC1, NANP, NKAP, ARRDC4, MATR3, EIF2AK2, MOB1B, PRDX1, COPB2, ALKBH7, NCDN, IREB2, ETFA, SOWAHC, PCMTD1, WNT6, ARPC4, SLC12A2, HERPUD2, DFFA, IFT27, ZNF555, GGA3, CBX4, RIBC1, EFNB2, SYNE4, SMG5, SMC4, CBX8, FUT6, SLC25A4, SLC25A25, SKA2, CCHCR1, ANKRD49, DRC4, MMS22L, MTRF1L, FUBP1, HOMER1, ZDHHC5, C16orf96, DZIP3, F11R, ECHS1, LSM8, AP3M2, RC3H2, APLP1, RCC1, METTL5, RPL26, HMGCS1, KHSRP, HNRNPA1, TIMM17A, STIP1, WDR44, TCF19, DEDD, UIMC1, ZNF414, WDR73, MAP3K10, PSPN, PRR14, MRPS14, ERI1, MRPL57, UBE2C, ANKRD13C, ZMYM3, LIN37, LYRM7, FBXW10, AP2A1, ZSWIM6, NUMB, EIF4A3, ZFP91, ERH, SLC25A23, TUBGCP5, RPS15A, HNRNPC, IGFBP4, TMEM8B, CHD6, SMARCAL1, KLK1, EVI5L, MYO19, RPL24, POLDIP3, ZNF77, TMEM183A, LAMP1, CNPY2, POLE, ERLIN2, RELCH, CBX5, ATP5MC1, CIP2A, NKRF, PPIL3, DNTTIP2, ACER1, AKT2, PXMP2, CRYBA2, PPCDC, RPL17, GOLGA8B, SNRPG, RBM4B, JOSD2, PNN, ATG13, TARDBP, RPS2, BABAM1, SAP18, TMEM245, ZNF346, BTBD10, ABI1, CDC26, PSMD2, SLC25A42, REV3L, UPF3A, POP7, TMPO, SRSF10, PXMP4, CCNC, PRH1, GSK3B, SMC1A, ARVCF, ATPSCKMT, GID8, ALDH8A1, CAB39L, ZNF566, TTC9B, DENR, HINT1, PIGW, CSDE1, QRICH1, CENPB, AKAP8L, NECTIN4, HELQ, PIPOX, ANP32A, PPP1R3B, SPTLC2, FADD, PEX14, YOD1, SMARCA5, EGR4, SPATA33, USP21, EBPL, NUDC, ZNF614, HUWE1, CCT5, CNP, MAML2, ZSWIM3, BANF1, CDC5L, TMEM79, SHPRH, MRTFB, TDRKH, ATF4, FBLN1, PHF5A, MRPL12, GGH, RPL27A, AKAP1, RAB5B, SP1, NDUFA7, NCAPG, TRIM66, POLR2E, NUDT16L1, DOLPP1, POU3F1, WRAP53, MAP3K14, CCDC25, ERGIC2, WDR6, MDH2, ARHGAP1, YIPF3, RPS15, GIPC2, MED1, ZNF408, MPV17L2, ALDH1L2, CLPP, ZNF317, SHANK1, NDUFAF8, ABHD18, CDK5R2, PTRH2, PRR11, NCAPG2, RAPGEF6, ZNF345, RFC3, MAP10, ATAD3A, ZMYM5, MPND, HSBP1, HCST, LSM3, CORO7, RPS6, ZNF829, ATP5PB, EIF2AK3, PRR22, RFX1, HNRNPUL1, TROAP, DCAF6, ACTL6A, SLC39A7, MYEF2, ALDH16A1, KLHDC9, CD2AP, MACO1, VMAC, SCGB2B2, PFDN2, ENPP7, PAXBP1, MAP3K7, GMPPA, RCBTB1, CCNJ, NIT1, PMF1, USP53, ATP5F1C, SEC63, ZNF682, COX7B, MYSM1, TP53, DNAJA3, CNOT3, ZNF568, RRBP1, HSPH1, CAMK2D, SLC26A8, ZNF512B, RPP38, RPS9, FOXO3B, SLC39A9, RPS3A, PIN1, GTF2F1, GGA1, ARHGAP30, NOL9, DHX37, CTXN2, INTS9, NRBF2, SETDB2, DDA1, BZW1, DCAF16, KBTBD6, ANKRD17, KANSL1, XPC, RAB34, TZMP1, SLC15A4, MPC2, KPNA2, TMEM18, KIAA1191, DNM2, LACC1, MRPS18C, UPF3B, CUL5, METTL17, SEC62, NOL11, FUT3, RRAGA, ZW10, IFT80, USF1, PGP, NOP14, RACK1, GPATCH3, NAA35, HMOX2, C5orf24, SLX4IP, GRK4, CYB561D1, RNF167, ZNF790, TTC23, LPXN, PIH1D1, NSUN3, SIPA1L1, U2AF1L4, NFYC, PUF60, REEP2, NFATC3, FRYL, LRCH4, CHAF1A, ICMT, PTPN4, KBTBD7, MAP2K2, SMG7, RNPC3, CFAP70, ZKSCAN2, PRPF4, ZFP41, NPHS1, ATP5F1B, ATF7, ACOT8, EMD, STRIP1, MINPP1, ASPH, EGR3, HSPA12A, FBXL5, MAU2, SF1, NANS, CBX2, CAND1, NKTR, CLPTM1, CDC20, GLCE, SPAG8, P4HB, DIDO1, TOP1MT, C6orf120, SLC25A41, USP54, GGNBP2, ZBED11, VDAC3, USP47, BANP, NRTN, RAMAC, BAZ1B, RHPN1, PBLD, ZNF696, MXRA7
